Paper: PMC4399226
Gene lists read by software from the paper's tables and supplementary files (Rummagene). Names were converted to human gene symbols, whatever the organism studied; row order is not kept.

Column: 12711_2014_74_MOESM3_ESM.xlsx-Table_S5-Unnamed_2
Genes (25): SUCO ELAPOR1 ANKH KIF13A LALBA GPAT4 MGST1 TLE3 TPH1 SLC37A1 CSF2RB STAT5A SCD GYS2 FCHSD2 ABCG2 GMDS ABCC4 KCNJ16 SDC2 CCL28 FASN MUC1 SLC3A2 GC
